Paper: PMC3448828
Source: Rummagene, which extracts columns of genes from supplementary tables. Genes are given as human symbols even where the study used another organism, and not in the table's order.

Column: v1.xml-Table_I-GeneSymbol
Genes (8): JPT1, OR6N2, MUSTN1, GABRA3, LMCD1, GTSF1, CSNK1D, NIBAN1
